Gene lists read by software from the paper's tables and supplementary files (Rummagene). Names were converted to human gene symbols, whatever the organism studied; row order is not kept.

Genes (551): ACSL4, ACTG1, AFAP1, AKAP12, ALDOC, ANKRD11, ANKRD12, ANKRD37, ANP32B, ANXA2, APC, ARL4C, ARL4D, ARLN, ARPP19, ASPH, ATOH7, ATP1B1, ATP5F1B, ATP5IF1, ATP5MC1, ATP5MC2, ATP5MF, ATP6V0B, AURKAIP1, AUTS2, BAALC, BAX, BAZ1A, BAZ1B, BAZ2B, BCL7A, BCLAF1, BLVRB, BNIP3, BNIP3L, BPTF, BRD2, BRD7, BRK1, BTBD3, BTF3, BTG2, BZW1, C14orf132, C1QL1, C8orf33, CABP7, CACNA1A, CACYBP, CALM2, CALU, CAV1, CBLN1, CCND1, CCNG1, CCNI, CCT3, CCT5, CCT6A, CD24, CD99, CDKN2D, CENPV, CFL1, CHD4, CHD7, CHD8, CHML, CHMP2A, CHRNA3, CILK1, CKB, CLDN5, CLTC, CLU, CNPY2, COL9A3, COMMD6, COPE, CORO2B, COX7A2L, CPLX2, CRABP1, CRABP2, CRX, CSRNP3, CSRP2, CST3, CTSC, CYB5A, CYCS, CYP1B1, CYP26A1, CYP26B1, DACH1, DAPL1, DBN1, DCC, DDX1, DDX18, DDX24, DDX39B, DDX3X, DDX46, DDX5, DDX52, DENR, DHPS, DHRS3, DHX9, DICER1, DIRAS2, DKK3, DLL3, DLX1, DNAJA1, DNAJB11, DNAJC15, DNAJC7, DNER, DOC2B, DPYSL2, DST, DUSP1, DYNC1H1, DYNC1I2, DYNC1LI1, DYNLL2, EBF1, ECHS1, EEF1A1, EEF1A2, EEF1B2, EEF1G, EFNA2, EFNB2, EGR1, EID1, EIF1, EIF1B, EIF3E, EIF3F, EIF3H, EIF3K, EIF4A2, EIF4B, EIF4G1, EIF4G2, EIF4G3, EIF5, EIF5A, EIF5B, ELAVL2, ELAVL3, ELAVL4, ENAH, ENO1, ENO2, EPB41, ERP29, EWSR1, FABP7, FAM107B, FAM162A, FIBP, FOS, FTH1, FUS, GABARAPL2, GADD45A, GADD45G, GAL, GAP43, GAPDH, GDF11, GNAS, GNB1, GNG5, GOLGB1, GPI, GPS2, GSTP1, H1-0, H1-10, H1-2, H2AC25, H2BC5, HACD3, HCFC1R1, HEBP1, HES1, HES5, HES6, HEY1, HINT1, HM13, HMGB2, HMGN2, HMX1, HNRNPA1, HNRNPA2B1, HNRNPAB, HNRNPD, HNRNPDL, HNRNPH1, HNRNPH3, HNRNPM, HNRNPU, HOXB2, HOXB3, HOXB4, HOXB5, HOXB6, HOXB7, HOXB8, HOXB9, HSD17B10, HSP90AA1, HSP90AB1, HSP90B1, HSPA1A, HSPA1B, HSPA5, HSPA8, HSPA9, HSPD1, HSPE1, HSPH1, IER2, IER5L, IFRD1, IGBP1, IGF2BP1, IGFBP5, IGFBPL1, IGSF8, IK, INA, INSIG2, ISL1, ITGB1, ITM2B, IVNS1ABP, JPT1, JUN, KDM1A, KDM5A, KHDRBS1, KIAA0408, KIF5C, KLF7, KPNB1, KRT8, KRTCAP2, LAMP5, LAPTM4B, LARS1, LDHA, LHX2, LIMCH1, LIMD2, LSM4, LY6H, MACF1, MACROH2A1, MAFB, MAGED1, MAP1B, MAP1LC3A, MAP2, MAP4K4, MEX3A, MGST3, MIB1, MICOS13, MIDN, MIF, MORF4L2, MRPL20, MSI2, MT-ATP6, MT-CO2, MT-CO3, MT-CYB, MT-ND1, MT-ND2, MT-ND3, MT-ND5, MT-ND6, MTDH, MTPN, MXD4, MXI1, MYEF2, MYH10, MYL6B, NACA, NASP, NDUFA11, NDUFA13, NDUFAF3, NDUFAF8, NDUFB2, NDUFB7, NDUFC2, NDUFS6, NEFL, NEFM, NELL2, NFIB, NHLH1, NKAIN4, NME1, NOP53, NOP56, NOVA1, NPM1, NPPA, NR2F1, NRN1, NSD3, NSG1, NUCKS1, NUCLEOLIN, NUDC, NUDT3, OCIAD2, ONECUT1, ONECUT2, ONECUT3, OPA1, P4HA1, PA2G4, PAFAH1B3, PARP1, PAX2, PAX6, PBRM1, PCBP2, PCBP4, PCM1, PDLIM2, PDZRN3, PFDN4, PFDN5, PGK1, PKIB, PKM, PMEL, PMEPA1, PNISR, PNRC1, POLR1D, POLR2L, POU4F2, PPA1, PPDPF, PPM1G, PPP1CA, PPP1CB, PPP1CC, PPP1R10, PPP1R1A, PRDX1, PRELID1, PRKDC, PRPF40A, PRPH, PSMA4, PSMB3, PSMB6, PSMB7, PSMC5, PSMD1, PSMD2, PSPC1, PTH2, PTPRA, RAB31, RAB3A, RACK1, RBIS, RBM3, RBPJ, RELN, RERE, RGS16, RHOBTB3, ROBO2, ROBO3, ROMO1, RORB, RPL10, RPL11, RPL12, RPL14, RPL15, RPL17, RPL21, RPL22, RPL23A, RPL24, RPL26, RPL29, RPL3, RPL32, RPL34, RPL35, RPL35A, RPL5, RPL6, RPL7, RPL7A, RPL9, RPLP2, RPN2, RPS13, RPS15A, RPS17, RPS23, RPS25, RPS27L, RPS3, RPS3A, RPS4X, RPS4Y1, RPS7, RTN1, RTN3, RTN4, RUNX1T1, RUVBL1, SAT1, SCAND1, SCD, SCG2, SCG3, SEC11C, SEC61B, SEC61G, SERBP1, SERF2, SFPQ, SFRP1, SFRP2, SH3BGRL2, SH3BGRL3, SKIC3, SKIL, SLC18A2, SLC25A6, SLC38A1, SLC4A7, SLF1, SLIRP, SLIT2, SLTM, SMARCA4, SMARCA5, SMARCAD1, SMARCC1, SNCG, SNF8, SNRNP200, SNRPB, SNRPB2, SNRPD1, SNRPE, SNRPF, SNX3, SOCS2, SOX9, SPCS1, SPP1, SRM, SRP19, SRPRB, SRRM4, SRSF2, SRSF3, SSB, SSR4, SSTR2, STMN2, STXBP6, SUMO2, SUPT16H, SVBP, SYT1, SYT11, SYT4, SYT7, TAGLN3, TBCA, TCF4, THRB, TIMM8B, TLCD3B, TLE4, TLE5, TM7SF2, TMCO1, TMEM132A, TMEM147, TMEM14B, TMEM160, TMSB15A, TMSB4X, TNPO1, TOMM20, TOMM40, TPI1, TPM3, TPT1, TRA2B, TRAPPC5, TRH, TRIM44, TSHZ2, TSNAX, TTC9B, TUBB, TUBB2A, TUBB2B, TUG1, TXNDC17, UBC, UBE2E3, UBE2S, UBL5, UBTF, UQCR11, UQCRB, UQCRQ, USP14, VAX2, VEGFA, VIM, WDR54, WSB1, XRCC5, YIF1A, YPEL3, YWHAB, YWHAZ, ZBTB16, ZC3H13, ZCCHC17, ZNF106, ZNF804A
Column: mmc2.xlsx-Table_S1-Table_S1_List_of_DE_genes_in_cluster_c3_between_mutant_and_normal_retinal_organoids_as_determined_by_scRNA-seq_analysis

Genes (450): ACTG1, AGL, ALDH1A3, ANKRD11, ANKRD12, AP1S2, APOE, ARHGAP5, ARL4C, ARL6IP1, ARLN, ARPC2, ARPP19, ASPH, ATF4, ATOH7, ATOX1, ATP5MC1, ATP5MC2, ATP5MF, AURKAIP1, B2M, BAALC, BAMBI, BBLN, BCLAF1, BEX1, BNIP3, BNIP3L, BTBD3, BTF3, BTG2, BZW1, CABP7, CACYBP, CADM1, CALM2, CALU, CAV1, CCN1, CCND1, CCNI, CCT3, CCT5, CCT6A, CD24, CD63, CD99, CDC42EP4, CDH6, CDK1, CDKN1B, CDKN1C, CENPV, CHD4, CHML, CHMP2A, CKS1B, CKS2, CLU, CNN3, CNPY2, CNTLN, COL18A1, COL2A1, COL9A3, COPE, CRABP1, CRABP2, CREB5, CRIP2, CRX, CTBS, CYP1B1, CYP26A1, DAPL1, DBP, DDIT3, DDX1, DDX18, DDX39B, DDX46, DDX5, DHPS, DHRS3, DHX9, DIO3, DKK3, DNAJA1, DNAJB1, DNAJC15, DNER, DNMT1, DOC2B, DOK5, DPYSL2, DUSP1, DUT, DYNC1H1, ECHS1, EEF1B2, EEF1D, EFHD2, EFNA2, EFNB2, EIF1, EIF1B, EIF3E, EIF3F, EIF3M, EIF4A2, EIF4B, EIF5A, EIF5B, ELOB, ENAH, ENO1, ENO2, EPHA5, FABP7, FADS1, FAM162A, FEZF2, FGF19, FIBP, FLRT2, FOS, FOSB, FTL, FUS, FXYD1, FZD5, GABARAPL2, GADD45G, GGH, GNAS, GNG5, GOLGB1, GPC3, GSTP1, H1-0, H1-10, H1-2, H2AC25, H2AZ2, H3-3B, H3C4, H4C3, HACD3, HELLS, HES1, HES5, HES6, HIF3A, HLTF, HM13, HMGB2, HMGN2, HNRNPA2B1, HNRNPA3, HNRNPAB, HNRNPD, HNRNPDL, HNRNPH1, HNRNPM, HNRNPU, HOXB8, HSP90AA1, HSP90AB1, HSPA1A, HSPA1B, HSPA8, HSPD1, HSPE1, HSPH1, ID2, ID3, ID4, IER2, IGBP1, IGF2BP1, IGFBP2, IGFBP5, IK, ILF3, INSIG2, IRF2BP2, ITGB8, ITM2B, ITM2C, JUN, KCTD16, KLHL24, KMT2E, KNOP1, KPNB1, KRT8, KRTCAP2, LAMP5, LARS1, LDHA, LHX2, LIMCH1, LMAN1, LRP2, LRRC75B, LSM4, MAB21L1, MACIR, MACROH2A1, MAGED1, MAP1B, MAP1LC3A, MAP4K4, MARCKSL1, MBNL2, MCM4, MDK, METRN, MGST3, MICOS13, MIF, MLEC, MPPED2, MRPL20, MSI2, MT-ATP6, MT-CO2, MT-CO3, MT-ND1, MT-ND2, MT-ND3, MT-ND4, MT-ND6, MXI1, MZT1, NACA, NASP, NDP, NDUFA13, NDUFAF8, NDUFB1, NDUFB2, NDUFS5, NDUFS6, NEK2, NFIA, NFIB, NHP2, NICOL1, NME1, NPM1, NR2F1, NR2F6, NRL, NRN1, NRXN3, NSD3, NUCKS1, NUCLEOLIN, NUDC, ODC1, ONECUT2, P4HA1, PA2G4, PAFAH1B1, PALMD, PARP1, PCBP2, PDAP1, PDC, PFDN4, PFDN5, PGK1, PHYHIPL, PLD3, PLEKHA1, PLPP3, PMEL, PMEPA1, PNISR, PNRC1, POLR1D, POLR2J3, POLR2L, POU3F1, PPA1, PPDPF, PPM1G, PPP1CA, PPP1CB, PRDX2, PRELID1, PRKDC, PRPF40A, PSMA4, PSMB3, PSMB7, PSMD1, PSMD2, PTH2, PTN, PTPRA, PTTG1, PWWP3A, RAB1A, RAB31, RAB6B, RAD21, RANBP1, RAX, RBBP4, RBIS, RBM25, RBM3, RBPJ, REV3L, RGS16, RHOBTB3, RHOT1, ROMO1, RORB, RPL10, RPL14, RPL15, RPL17, RPL22L1, RPL23A, RPL24, RPL26, RPL35, RPL36AL, RPL7, RPL7A, RPLP2, RPN2, RPS10, RPS12, RPS17, RPS4Y1, RPS7, RTN4, RXRG, S1PR3, SAMD1, SASH1, SAT2, SCARB2, SELENOH, SELENOW, SERBP1, SFPQ, SFRP1, SIX3, SKIL, SLC15A3, SLC25A6, SLC71A1, SLF1, SMARCA4, SMARCA5, SMARCC1, SMIM26, SNF8, SNRNP200, SNRPB, SNRPD1, SNRPF, SNX3, SNX7, SOX9, SPP1, SRPRB, SRSF2, SRSF3, SSR3, SSR4, SSX2IP, ST13, STMN2, STRA6, STXBP6, SUMO2, SUPT16H, SVBP, TBCA, TBL1XR1, TF, THY1, TIMM8B, TIMP1, TLCD3B, TLE5, TM7SF2, TMCO1, TMEM147, TMEM14B, TMEM160, TMEM59, TMSB4X, TOMM20, TOP2A, TOX3, TPI1, TPM1, TPM3, TRA2B, TRAPPC5, TRH, TRIR, TSHZ2, TSPAN7, TSPYL2, TUBA4A, TUBB, TUBB2A, TUBB2B, TXNDC17, TXNL1, UBB, UBC, UBE2B, UBE2C, UBE2S, UBL5, UBTF, UQCR11, UQCRB, UQCRQ, URI1, UROS, VAMP2, VCAN, VDAC2, VEGFA, VEGFB, VIM, VKORC1, WDR54, WIF1, WNK1, WSB1, XRCC5, XRCC6, XRN2, YPEL3, YWHAB, ZFP36L1, ZIC2, ZRANB2
Column: mmc3.xlsx-Table_S2-Table_S2_List_of_DE_genes_between_mutant_and_normal_retinal_organoids_as_determined_by_scRNA-seq_analysis

Paper: PMC10828684
